Paper: PMC10543057
Source: Rummagene, which extracts columns of genes from supplementary tables. Genes are given as human symbols even where the study used another organism, and not in the table's order.

Column: nihpp-2023.09.21.23295864v1.nxml--Gene
Caption: or early-onset (8 proteins) prostate cancer and with support from colocalization analyses (Figure 2, **Table 1**)  Mendelian randomization and colocalization results for protein-cancer associations that passed Bonferroni correction (0.05/n proteins analyzed) and colocalized at PP4 > 0.70. Results are shown per SNP-cancer association, except for those proteins for which there were multiple SNPs that passed both multiple testing correction and colocalization, and for which the summary estimate using the Inverse Variance Weighted (IVW) method is provided. Odds ratios (95% confidence intervals) are oriented per standard deviation increase in genetically predicted protein level. Maximum PP4 is reported as highest PP4 value from either single or conditional iterative colocalization method assessing the probability of a shared causal locus. Odds ratios (95% confidence intervals) are reported for associations using external UK Biobank/FinnGen and for an African ancestry population where data existed. Drug targets and drug trials are annotated where they existedMSMBEHBP1TPM3PRSS3PLGMMP7POGLUT3TNSFRS10BSERPINA15NTCCREBL1CREB3L4INFA14ISLR2TNFRSF6BPPA2C4AC2PYYSERPINA3
Genes (17): MSMB, PYY, PPA2, TNFRSF6B, TPM3, C4A, SERPINA3, C2, CREB3L4, PRSS3, ISLR2, ATF6B, PLG, POGLUT3, EHBP1, MMP7, SERPINA1
